Paper: PMC13676912
Gene lists read by software from the paper's tables and supplementary files (Rummagene). Names were converted to human gene symbols, whatever the organism studied; row order is not kept.

Column: mmc1.docx-4-Unnamed_1; mmc1.docx-5-Unnamed_1
Genes (6): ICAM1 SELE IL6 CRP TNF ATP8A2

Column: mmc1.docx-6-Unnamed_1
Genes (42): IFI30 IFITM2 IFI44L NFKB2 PTGS1 IRF8 IFIT1 JUNB IFI16 OAS3 IFITM3 IFI44 RELB IL1B FOS NFKB1 GBP1 JUN IFI35 IRF2 IFITM1 OAS2 MX2 REL OAS1 MX1 RELA IRF7 FOSB IFI27L2 IFIT3 PTGS2 IFIT2 TNF OASL JUND IFI6 JCHAIN IFIH1 IFI27L1 FOSL2 IFIT5
